Paper: PMC11838929
Gene lists read by software from the paper's tables and supplementary files (Rummagene). Names were converted to human gene symbols, whatever the organism studied; row order is not kept.

Column: nihpp-2025.01.02.25319900v2.nxml-Table_2-Gene
Genes (16): ARHGEF9, CERS1, FGF12, GABRA1, GABRB3, GABRG2, GRIN2A, HCN1, KCNQ3, MEF2C, NECAP1, PPT1, SCN1A, SCN8A, SLC25A12, UBA5
